Gene lists read by software from the paper's tables and supplementary files (Rummagene). Names were converted to human gene symbols, whatever the organism studied; row order is not kept.

Genes (10): CDK4, DMBT1, EGFR, KDR, KIT, MDM2, MDM4, PDGFRB, PTEN, TP53
Column: fneur-15-1393572.nxml-Table_1-Gene_chromosome

Paper: PMC11252041
